Paper: PMC9004567
Source: Rummagene, which extracts columns of genes from supplementary tables. Genes are given as human symbols even where the study used another organism, and not in the table's order.

Column: aging-14-203960-s002.xlsx-Supplementary_Table_1-Unnamed_2
Caption: 2 and (2) the average ranking of the target gene in its corresponding disease (**Supplementary Table 1**)
Genes (291): VEGFA, FZD8, CLOCK, CD36, IGF2, DDX21, SEC61A2, FAM20C, NR3C1, LRP10, RFNG, PDIA6, PJA2, UCHL5, TRAF6, RAB2B, KDM7A, FES, PELI3, ADAM17, PRKAG1, PLXNA4, MAPK1, PPP1CB, ARL2, RAB14, TNIK, CNOT6L, CXCL8, SEC11A, RPP25, P2RX1, RNF139, PLAU, LILRA5, SUCNR1, CD40, PSMC3, IGF1, CD300A, CASP3, DDX49, RAB1B, RHOT1, DNM3, MAPK14, JAK1, ADRA2B, RNF5, DDX17, CTSO, UBA3, RNF144B, ITGA7, ITGAM, IL18, AKT1, PIP5K1A, HGF, DUSP9, IL6, TNF, FPR3, DDX39A, CLEC5A, RNF19B, ITGB7, GALNT1, RAB24, TGFB1, ITGAV, SCN3A, SRC, PDGFRB, MMP7, UBE2E1, IDH3G, MAPK8, HECTD3, TECR, RAB7B, PSMA1, CCR2, MAP2K1, EP300, UBE2G2, RPP38, CLEC12A, CTSS, SOD2, TRMT11, ITGA11, RCL1, HERC6, ANAPC2, PTPRC, GSPT2, RPP40, AR, IKBKB, KDR, B4GALT5, UBE4A, ADRA2C, PARP1, UBE2E3, NGFR, UBE2M, PKN2, UBE2O, ROCK1, STK10, CYBB, RHOV, MMP9, HECW2, FASN, MMP2, NME7, RAB7A, SPCS2, PTEN, PRKACB, MTHFD2, CASP8, DHX38, TBK1, GPD1L, ITGB2, SKIC2, EGLN1, RHOH, CDC34, RHOF, DUSP10, AAK1, RAB31, MIF, ITGB8, GNGT2, GSK3B, RAB5C, P4HA2, PPARA, SPP1, DDX42, ATAD3B, MYO1C, HDAC6, JAK2, EZH2, PPP3CB, LOX, PSMD14, RNF14, CHD9, UBE2R2, CXCR4, USP2, KAT6A, CPPED1, UBE2Z, GNB1, INPP5B, ADAMTS14, RAC1, HERC5, PLOD3, RNASE6, PPARG, MAPKAPK3, UBE2D2, XRN2, MFNG, GAK, PPP2CB, DUSP3, MAPK3, PLOD1, AGPAT1, SPCS1, PFKP, PJA1, IRAK2, NEK7, RAB13, PPM1A, PPP3CA, PIP5K1B, CAT, TNFRSF1A, TNFRSF1B, RNF19A, PELI1, NEURL1B, CCL2, PTK2, UBE2L6, TGS1, TLR4, RAB32, RAB8B, RRAGD, BRCC3, ITGB5, HELZ2, CSNK1A1, SEC61G, RHOU, TSEN15, ITGA8, PRSS23, MTOR, CSF2RB, PPIL4, ITGB6, CSNK1G2, EGFR, ITGA9, RNF126, CXCL10, NGF, HDAC10, CHUK, UBE2E2, UBE2G1, RAB33B, HP, NOTCH1, PYGL, LPIN2, IMPDH2, MTMR4, TLR2, EDEM3, IL1B, TRMT112, UBE2B, RNF125, SELP, PDGFRA, IMPDH1, RAP2C, HK3, PRKAB1, DNMT1, WWP1, ARF5, NOS3, SIRT1, CTSB, HDAC9, DUSP8, MMP25, BDKRB1, BMP2, SPCS3, KAT8, RHOT2, MYSM1, CCR5, ESR1, DUSP7, UBE2W, PELI2, MX2, CYBA, TGFBR2, EPHB6, INSR, MMP1, CXCL12, DDX52, RHOA, CASP1, HSPA5, PPIL1, POLA1, RAB4B, DUSP1, MAPKAPK5, PIP5K1C, HDAC1, ITGA10, RAB9B, FGF2, SETD1B, PPP5C, OLA1, MIB2, ITK

Column: aging-14-203960-s002.xlsx-Supplementary_Table_2-Supplementary_Table_2_Genes_associated_with_hallmarks_of_aging
Caption: 2 and (2) the average ranking of the target gene in its corresponding disease (**Supplementary Table 1**)
Genes (145): IMPDH2, RAB7B, OLA1, RAB7A, USP2, MAPK14, KIT, EZH2, HGF, IGF1R, SOD2, AKT1, RAB14, CASP1, CLEC5A, NME7, CASP8, RNF14, CSNK1A1, CHD9, HDAC1, SPP1, KAT8, UBE2O, MYO1C, PLOD1, RRAGD, RNF5, RAB5C, PPARA, INSR, MYSM1, GAK, NGF, PRKAG1, TNIK, RHOT2, ITGAM, BMP2, HCK, ITK, TLR4, FAM20C, CXCL12, SRC, JAK1, HDAC6, TGFBR2, RAB32, MMP2, BRCC3, ABL1, IGF2, KDR, RHOA, PJA2, RAB31, ITGAV, RAB33B, RNF126, MTMR4, PLOD3, ATAD3B, CASP3, VDR, PELI1, BLK, RNF125, ITGB5, RAP2C, ROCK1, FZD8, MMP9, RHOU, PPIL4, GALNT1, PTEN, TNF, ITGB2, EGFR, ESR1, DDX17, DNMT1, FGF2, MAPK8, NEK7, PIP5K1A, CAT, UBE2E3, MMP25, MMP7, IL6, RAB4B, UBE4A, ADAM17, NOTCH1, CDC34, TRAF6, IKBKB, PSMD14, CD36, GSK3B, LYN, RAB13, MAPK1, MTOR, EGLN1, ITGA11, AR, LOX, WWP1, TGS1, UBE2M, HDAC9, IGF1, PTK2, TGFB1, MTHFD2, DUSP3, PPM1A, TLR2, RAB8B, UCHL5, CNOT6L, SETD1B, KAT6A, DDX21, POLA1, ADAMTS14, LPIN2, JAK2, AAK1, CHUK, IL1B, HSPA5, ARL2, PARP1, MMP1, RHOT1, SIRT1, VEGFA, EP300, MIB2, KDM7A, CXCR4
